Gene lists read by software from the paper's tables and supplementary files (Rummagene). Names were converted to human gene symbols, whatever the organism studied; row order is not kept.

Genes (72): S100A9, KRT6C, KRT2, KRT18, KRT8, SLC25A3, RPA1, CDSN, GAPDH, GPRC5A, KRT79, SPTAN1, JUP, DSP, HSPA6, RBM14, KRT72, RPS27A, ATP5F1B, BAG2, DSG1, NPM1, KRT9, KRT7, KRT10, PKM, PABPC1, KRT76, ACTB, HRNR, AHNAK, TUBA1B, NOP2, PCM1, PIP, HNRNPF, MATR3, HNRNPA2B1, COQ6, MGMT, SBSN, DCD, PHLDB2, ATP5F1A, G3BP1, HNRNPH1, FLG2, PRKDC, H2BC13, EPPK1, TFRC, TUBB4B, LMNA, HSPA8, SPTBN1, TUBA4A, VIM, ERC1, HSPB1, KRT14, KRT1, CSE1L, STOM, KRT6A, KRT16, KRT85, CSTA, HSPA1B, HSPA5, KRT5, AHSG, PLEC
Column: ppat.1008866.s004.xlsx-Sheet1-Gene_Symbol
Caption: resulting lysates were subjected to Mass-Spectrometry. PKM2 was identified in the SNAP-LHBS pulled-down lysates (**S1 Table**)  List of interacting proteins of LHBS identified by mass spectrometry.(XLSX)  Click here for additional data file

Paper: PMC8009439
